Paper: PMC12814853
Source: Rummagene, which extracts columns of genes from supplementary tables. Genes are given as human symbols even where the study used another organism, and not in the table's order.

Column: mmc1.docx-2-Antigen
Genes (111): SELL, KLRG1, TNFRSF1B, CD14, CD40, PDCD1LG2, IL7R, VCAM1, CCR3, KIT, CCR7, SLAMF6, CD38, PVR, LAG3, TNFSF4, CD200, CD68, TNFRSF8, MSR1, ITGB1, ENTPD1, TNFRSF25, C5AR1, ICAM1, NCR1, CLEC9A, ITGA6, CD160, CCR2, TIGIT, CXCR5, CD24, NRP1, ITGA2B, CD83, CD96, CCR6, CD2, IL10RA, NT5E, CCR4, ADGRG1, HAVCR2, ITGAE, ICOS, FASLG, CD226, TNFRSF4, CD63, SDC1, CD34, SLAMF1, FUT4, TNFRSF14, FCGR1A, ITGB3, CD300LG, CD9, DLL1, IL2RB, CD44, MCAM, CD55, CXCR3, CD81, PDCD1, CD27, CD5, TFRC, PTPRC, CD163, KLRD1, TNFRSF18, CLEC12A, ITGA1, SIGLEC1, CD274, VSIR, CTLA4, ESAM, KDR, IL4R, SELP, JAML, CD22, KLRK1, CD19, CD80, CD69, SPN, MERTK, XCR1, BST2, BTLA, FCER2, CD200R1, ITGB4, CD86, PECAM1, MADCAM1, CSF1R, TNFRSF9, CD93, CD207, FAS, CX3CR1, CD48, CD28, SIGLEC5, FLT3

Column: mmc2.docx-1-Name
Genes (115): NRP1, PDCD1LG2, VSIG4, CX3CR1, XCR1, ITGB3, SPN, PTPRC, FLT3, CD28, SELP, IL2RB, TNFRSF4, PVR, CD24, CD44, FASLG, CD86, CD9, CD19, ITGB4, CD200R1, CD2, ICOS, CD63, CD226, ENTPD1, KLRG1, CLEC9A, SDC1, TFRC, KLRK1, CD34, MERTK, CLEC12A, CD5, CD22, TIGIT, SIGLEC5, FCER2, FAS, ITGA1, CD40, FUT4, TNFRSF14, C5AR1, TNFRSF18, BST2, MCAM, JAML, MSR1, CD55, CD96, VSIR, PECAM1, CCR7, LAG3, SIGLEC1, CD68, CD38, CD80, CD160, CD93, SELL, ICAM1, CD207, HAVCR2, TNFRSF8, KIT, IL4R, STAT1, VCAM1, TNFRSF25, TNFRSF1B, CD83, SLAMF1, TNFSF4, IL10RA, CXCR3, CCR2, CD14, FCGR1A, CD200, CSF1R, CCR6, ADGRG1, ITGA2B, CCR4, CLEC1B, ITGA6, CD81, SLAMF6, CD48, CD69, MADCAM1, CCR3, ITGAE, CTLA4, KLRD1, CD8A, IL7R, CD300LG, CD27, BTLA, NT5E, PDCD1, CD274, KDR, DLL1, CD163, ITGB1, NCR1, TNFRSF9, ESAM, CXCR5

Column: mmc4.pdf-67-CD54
Genes (19): CD93, FCGR1A, CD80, CD83, C5AR1, NT5E, SELL, ITGB3, CD96, KLRD1, TFRC, CD86, CD55, CD81, CD69, CD63, SELP, FAS, CD68

Column: mmc4.pdf-68-CD98
Genes (43): CCR2, IL10RA, KIT, CTLA4, ITGB4, VCAM1, ITGAE, CD163, SLAMF1, LAG3, IL7R, CCR3, CCR6, TNFSF4, ICOS, CXCR5, FASLG, CCR4, BTLA, SIGLEC5, TNFRSF14, CD160, CCR7, CD226, CD207, CD200, SDC1, TNFRSF9, PDCD1LG2, TNFRSF1B, MCAM, IL4R, CD274, IL2RB, FLT3, PVR, CD200R1, CXCR3, MSR1, CXCR6, SIGLEC1, CSF1R, TNFRSF4
